Source: Rummagene, which extracts columns of genes from supplementary tables. Genes are given as human symbols even where the study used another organism, and not in the table's order.

Genes (2133): A2M, AAK1, AAMDC, ABCE1, ABCF1, ABCG1, ABHD17A, ABI2, ABI3, ABI3BP, ABL2, ABRACL, ACE, ACKR1, ACKR3, ACLY, ACOT7, ACP1, ACTA2, ACTB, ACTG1, ACTN1, ACTN4, ACTR1A, ACTR2, ACTR3, ACVRL1, ADA, ADAM10, ADAM17, ADAMTS1, ADAMTS5, ADAMTS6, ADAMTS7, ADAMTS9, ADAMTSL2, ADAR, ADGRF5, ADGRG1, ADGRL2, ADGRL4, ADIPOR2, ADIRF, ADM, ADM5, ADRM1, ADSS2, AEBP1, AFAP1, AFAP1L1, AFDN, AFF4, AGRN, AHNAK, AHSA1, AIDA, AIMP1, AK1, AKAP12, AKAP13, AKAP17A, AKAP9, AKR1A1, AKR1C1, AKR1C2, AKR1C3, ALDH1A2, ALDOA, ALG5, ALPK3, ALPL, ANAPC11, ANGPT2, ANGPTL2, ANGPTL4, ANKRD11, ANKRD28, ANP32E, ANXA1, ANXA2, ANXA3, ANXA5, ANXA6, AP1S1, AP2B1, AP2M1, AP2S1, APEX1, APLN, APLNR, APLP2, APOL1, APP, APRT, AQP1, ARCN1, ARF1, ARF3, ARF4, ARF6, ARGLU1, ARHGAP18, ARHGAP23, ARHGAP29, ARHGDIA, ARHGDIB, ARHGEF12, ARHGEF7, ARID4B, ARID5B, ARL4A, ARL4C, ARL6IP1, ARL6IP4, ARPC1B, ARPC2, ARPC3, ARPC4, ARPC5, ARPC5L, ARPP19, ARRDC3, ASAP1, ASCC3, ASPH, ASS1, ATF3, ATF4, ATF6B, ATG3, ATL3, ATOX1, ATP11A, ATP1A1, ATP1B3, ATP2A2, ATP2B1, ATP5F1A, ATP5F1B, ATP5F1C, ATP5F1D, ATP5F1E, ATP5IF1, ATP5MC1, ATP5MC2, ATP5MC3, ATP5ME, ATP5MF, ATP5MG, ATP5MJ, ATP5MK, ATP5PB, ATP5PD, ATP5PF, ATP5PO, ATP6AP1, ATP6V0B, ATP6V0C, ATP6V0D1, ATP6V0E1, ATP6V1D, ATP6V1E1, ATP6V1F, ATP6V1G1, ATRX, AUP1, AURKAIP1, B2M, BACE2, BAG3, BANF1, BAX, BAZ1A, BBLN, BCAM, BCAP31, BCL3, BCL6B, BCR, BDKRB2, BDP1, BEX3, BGN, BID, BIRC2, BIRC6, BLOC1S1, BMPR2, BMX, BOD1L1, BOLA3, BPNT2, BRD4, BRD7, BRD9, BRI3, BRK1, BSG, BTG1, BTG2, BUB3, BUD31, BZW1, BZW2, C11orf58, C12orf57, C14orf119, C19orf53, C1QBP, C1orf122, C1orf54, C2CD4B, C5orf24, C6orf62, C7, C8orf33, CA2, CA4, CACYBP, CALCRL, CALD1, CALM1, CALM3, CALR, CALU, CAMTA1, CAND1, CANX, CAP1, CAPNS1, CAPZA1, CAPZB, CARD16, CARD8, CARHSP1, CAST, CAV1, CAVIN2, CAVIN3, CBR3, CBX1, CBX3, CBX5, CCAR1, CCDC12, CCDC167, CCDC3, CCDC50, CCDC85B, CCL14, CCL2, CCL21, CCL4, CCL4L2, CCL5, CCN1, CCN2, CCND1, CCND2, CCPG1, CCSER2, CCT2, CCT3, CCT4, CCT5, CCT6A, CCT7, CCT8, CCZ1, CD109, CD164, CD200, CD276, CD34, CD36, CD52, CD59, CD63, CD69, CD74, CD81, CD93, CD99, CDA, CDC123, CDC42, CDC42BPB, CDC42EP1, CDC42EP3, CDC42EP5, CDC42SE1, CDC50A, CDC5L, CDH13, CDH5, CDK11B, CDK2AP1, CDK4, CDKN1A, CDKN3, CDV3, CDYL2, CEBPD, CEBPZ, CELF1, CEMIP2, CEP170, CETN2, CFAP20, CFDP1, CFL1, CFLAR, CHCHD1, CHCHD2, CHCHD5, CHD3, CHD4, CHD7, CHMP1B, CHMP2A, CHORDC1, CHP1, CHST1, CHURC1, CIAO2B, CISD1, CISD2, CKAP4, CKLF, CKS2, CLDN15, CLDN5, CLEC14A, CLEC2B, CLEC3B, CLIC1, CLIC4, CLK1, CLMB, CLPP, CLPTM1L, CLSTN1, CLTA, CLTB, CLTC, CLU, CMC2, CMIP, CMSS1, CMTM3, CNBP, CNIH1, CNIH4, CNKSR3, CNN2, CNOT6L, CNPY2, CNST, COA8, COL12A1, COL13A1, COL15A1, COL18A1, COL4A1, COL4A2, COL5A2, COL6A1, COL6A2, COLGALT1, COMMD2, COMMD6, COMT, COPA, COPB1, COPB2, COPE, COPG1, COPS6, COPS8, COPS9, COPZ1, CORO1C, COTL1, COX14, COX16, COX17, COX20, COX4I1, COX5A, COX5B, COX6A1, COX6B1, COX6C, COX7A1, COX7A2, COX7B, COX7C, COX8A, COXFA4, CPE, CPNE5, CPPED1, CRACR2B, CREB3L2, CRELD2, CREM, CRIM1, CRIP1, CRK, CRTAP, CSF2RB, CSF3, CSNK1A1, CSNK1E, CSNK2B, CSRNP1, CSRP2, CST3, CSTB, CTDNEP1, CTHRC1, CTNNA1, CTNNB1, CTNND1, CTSB, CTSS, CTTN, CTTNBP2NL, CUTA, CUX1, CWC15, CXCL2, CXCL8, CXCR4, CYBA, CYC1, CYCS, CYFIP1, CYP1B1, CYTH1, CYTL1, DAB2, DAD1, DAPK3, DAZAP1, DBI, DBN1, DBNDD2, DCAF7, DCHS1, DCTN2, DDAH2, DDB1, DDI2, DDIT4, DDT, DDX1, DDX17, DDX18, DDX21, DDX24, DDX39A, DDX3X, DDX46, DDX5, DDX52, DEGS1, DEK, DENND11, DENR, DESI2, DFFA, DGKD, DGKH, DGKZ, DGUOK, DHX15, DHX36, DHX9, DIAPH2, DIPK2B, DKK3, DLL4, DMAC1, DNAJA1, DNAJB11, DNAJB6, DNAJC1, DNAJC10, DNAJC15, DNAJC21, DNAJC3, DNAJC7, DNAJC8, DNMT1, DOCK6, DOCK9, DPM1, DPM3, DPY30, DPYSL2, DPYSL3, DRAP1, DSTN, DTYMK, DUSP1, DUSP23, DUSP6, DUT, DYNC1H1, DYNC1I2, DYNC1LI1, DYNC1LI2, DYNLL1, DYNLRB1, DYNLT1, DYSF, ECE1, ECRG4, EDF1, EDIL3, EEF1G, EEF2, EFCAB14, EFEMP1, EFHD2, EFNA1, EFNB1, EFNB2, EGR1, EGR2, EHD4, EI24, EID1, EIF1AX, EIF2AK4, EIF2B2, EIF2S1, EIF2S2, EIF3A, EIF3I, EIF3J, EIF4A1, EIF4E, EIF4E2, EIF4EBP1, EIF4G1, EIF4G2, EIF4G3, EIF4H, EIF5A, EIF5B, EIF6, ELAVL1, ELK3, ELL2, ELN, ELOB, ELOC, ELOVL5, EMC10, EMC6, EMC7, EMC8, EMCN, ENG, ENO1, ENTPD1, ENY2, EOGT, EPAS1, EPB41L4A, EPHB4, EPHX1, EPSTI1, ERBIN, ERG, ERH, ERICH1, ERLEC1, ERO1A, ERP29, ESAM, ESF1, ESM1, ETFA, ETNK1, ETS1, EVA1B, EXOC3L1, EXOC3L2, EXT1, EZR, F2R, F2RL3, F3, F8, FAAP20, FABP4, FADS1, FAM107A, FAM114A1, FAM120A, FAM133B, FAM167B, FAM171B, FAM174C, FAM177A1, FAM43A, FAM50A, FAM89B, FAM91A1, FAP, FAU, FBLIM1, FBLN2, FBN1, FBXO32, FBXW5, FCN3, FDPS, FERMT2, FEZ2, FGFR1, FGL2, FHL1, FHL3, FHOD1, FIBP, FILIP1, FKBP10, FKBP11, FKBP1A, FKBP2, FKBP3, FKBP5, FKBP9, FLNA, FLNB, FLT1, FMNL3, FN1, FNBP1L, FNDC3B, FNIP1, FOS, FOSB, FOSL2, FRG1, FRMD4A, FRMD4B, FRMD8, FSCN1, FSTL1, FTH1, FTL, FUBP1, FURIN, FUS, FXR1, FXYD5, FXYD6, FYN, FZD4, G3BP1, G3BP2, GABRD, GADD45B, GADD45G, GADD45GIP1, GALK1, GALNT1, GALNT18, GANAB, GAPDH, GARRE1, GAS6, GASK1B, GBP4, GCC2, GDI2, GET3, GFOD2, GGH, GIMAP1, GJA1, GLG1, GLRX3, GLRX5, GLUL, GMFG, GNAI1, GNAI2, GNAI3, GNAS, GNB1, GNB2, GNG11, GNG2, GNG5, GNL3, GNS, GOLGA2, GOLGA3, GOLGA4, GOLGB1, GOLIM4, GOLM1, GOSR2, GPM6A, GPR4, GPX1, GPX4, GPX8, GRAMD1A, GRB10, GRHPR, GRN, GRPEL2, GSDMD, GSN, GSPT1, GSTO1, GSTP1, GTF2A2, GTF2H5, GTF2I, GTF3A, GTF3C6, GUCY1A1, GUK1, H1-10, H2AJ, H2AZ1, H2AZ2, H3-3A, H3-3B, H4C3, HACD3, HADHB, HAPLN3, HAPSTR1, HAUS1, HCLS1, HDAC1, HDAC2, HDAC7, HDGF, HDLBP, HEBP2, HECA, HECTD1, HECW2, HEG1, HERC1, HERC2, HES1, HEY1, HIF1A, HINT1, HIP1, HK1, HLA-A, HLA-B, HLA-C, HLA-DMA, HLA-DPA1, HLA-DPB1, HLA-DQB1, HLA-DRA, HLA-DRB1, HLA-DRB5, HLA-E, HLA-F, HLX, HM13, HMGB1, HMGB3, HMGN1, HMOX2, HNRNPA0, HNRNPA1, HNRNPA1L2, HNRNPA2B1, HNRNPA3, HNRNPAB, HNRNPC, HNRNPD, HNRNPDL, HNRNPH1, HNRNPH2, HNRNPK, HNRNPM, HNRNPR, HNRNPU, HOOK3, HOXD9, HP1BP3, HPRT1, HRAS, HRCT1, HSBP1, HSD17B10, HSP90AA1, HSP90AB1, HSP90B1, HSPA1A, HSPA1B, HSPA2, HSPA4, HSPA5, HSPA9, HSPB1, HSPD1, HSPE1, HSPG2, HSPH1, HTRA1, HYAL2, ICAM1, ICMT, IDH2, IER2, IER3, IER3IP1, IFI16, IFI27, IFI27L2, IFIT3, IFITM1, IFT20, IGF2, IGFBP2, IGFBP3, IGFBP4, IGFBP5, IGFBP6, IGFBP7, IK, IKBIP, IL1R1, IL32, IL33, IL3RA, IL4R, IL6, IL6ST, ILF2, ILF3, INHBB, INSR, IPO11, IPO7, IQGAP1, IQSEC1, IRF1, IRF2BP2, ISG15, ISG20, ISOC2, ITGA1, ITGA10, ITGA2, ITGA5, ITGA6, ITGAV, ITGB1, ITGB4, ITIH5, ITPA, ITPRIP, ITPRIPL2, IVNS1ABP, JAG1, JAG2, JAK1, JAM2, JAM3, JCAD, JCHAIN, JMJD1C, JMJD6, JPT1, JTB, JUN, JUNB, JUND, JUP, KARS1, KCNJ2, KCTD12, KCTD20, KDELR1, KDELR2, KDM5A, KDM5B, KDR, KGD4, KHDRBS1, KIF1C, KIF5B, KIFC3, KLC1, KLF13, KLF3, KLF4, KLF6, KLF7, KLF9, KLHL24, KLHL42, KLHL5, KLK10, KNOP1, KPNA2, KPNA4, KPNA6, KPNB1, KRT10, KRT18, KRT8, KRTCAP2, KTN1, LAGE3, LAMA4, LAMA5, LAMB1, LAMC1, LAMP2, LAMTOR1, LAMTOR2, LAMTOR4, LAMTOR5, LAPTM4B, LARP1, LARP7, LARS1, LASP1, LAYN, LBH, LCP2, LDHA, LDHB, LEF1, LEPR, LGALS1, LGALS3, LGALS9, LGMN, LIFR, LIMA1, LITAF, LIX1L, LMAN1, LMAN2, LMBR1, LMNA, LOXL2, LPCAT4, LPP, LRCH1, LRG1, LRRC32, LRRC59, LRRC8A, LRRC8C, LSM1, LSM12, LSM14A, LSM3, LSM4, LSM5, LSM7, LSM8, LTBP4, LTC4S, LUC7L3, LUZP1, LXN, LY6E, LYAR, LYL1, LYPLA1, LYST, MACF1, MACROH2A1, MADCAM1, MAFB, MAFG, MAGED1, MAGED2, MAGI1, MAGOH, MAML2, MAN1A2, MANF, MAP1B, MAP1LC3A, MAP1LC3B, MAP1S, MAP2K2, MAP3K13, MAP3K8, MAP4, MAP4K4, MAP7D1, MAP7D3, MAPK1, MAPK11, MAPRE1, MAPRE2, MARCKS, MARCKSL1, MARK3, MAST4, MAT2A, MATN2, MAZ, MBD2, MBNL2, MBOAT7, MCAM, MCF2L, MCFD2, MCL1, MCM7, MCRIP1, MCTS1, MDH2, MDK, MED19, MEF2A, MEF2C, MEF2D, MESD, METAP2, METTL9, MFAP2, MGAT4A, MGAT4B, MGMT, MGP, MGST3, MICOS10, MICOS13, MIF, MLEC, MLXIP, MMP14, MMP15, MMP2, MMP28, MMRN1, MOB1A, MOB2, MORF4L1, MORF4L2, MPDU1, MPG, MPLKIP, MPRIP, MPZL1, MPZL2, MRFAP1, MRPL12, MRPL13, MRPL14, MRPL15, MRPL17, MRPL20, MRPL22, MRPL27, MRPL33, MRPL36, MRPL41, MRPL42, MRPL47, MRPL51, MRPL52, MRPL54, MRPL55, MRPL57, MRPL9, MRPS12, MRPS15, MRPS16, MRPS18C, MRPS21, MRPS33, MRPS34, MRPS5, MSL3, MSN, MT-ATP6, MT-ATP8, MT-CO1, MT-CO2, MT-CO3, MT-CYB, MT-ND1, MT-ND2, MT-ND3, MT-ND4, MT-ND4L, MT2A, MTCH2, MTDH, MTIF3, MTLN, MTPN, MTUS1, MX1, MXD4, MYADM, MYC, MYCBP2, MYDGF, MYH9, MYL12A, MYL12B, MYL6, MYO10, MYO1B, MYO5A, MYO6, MYOF, MZT2A, MZT2B, NAA10, NAA38, NANS, NAP1L1, NAP1L4, NARF, NARS1, NASP, NAV1, NBDY, NBEAL1, NCK1, NCKAP1, NCOA7, NCOR1, NDFIP1, NDST1, NDUFA1, NDUFA11, NDUFA12, NDUFA13, NDUFA2, NDUFA3, NDUFA6, NDUFA7, NDUFA8, NDUFAB1, NDUFAF2, NDUFAF8, NDUFB1, NDUFB10, NDUFB11, NDUFB2, NDUFB3, NDUFB4, NDUFB6, NDUFB7, NDUFB8, NDUFB9, NDUFC1, NDUFC2, NDUFS2, NDUFS3, NDUFS4, NDUFS5, NDUFS6, NDUFS7, NDUFS8, NDUFV2, NECAP2, NECTIN2, NEDD8, NEDD9, NEMF, NES, NET1, NFATC2IP, NFE2L2, NFIB, NFIC, NFKB1, NFKBIZ, NHERF2, NHP2, NIBAN2, NICOL1, NID1, NID2, NIN, NKTR, NME1, NME4, NMT1, NOL4L, NONO, NOP10, NOP56, NOSIP, NOSTRIN, NOTCH4, NOX4, NPM1, NQO1, NR4A1, NR4A2, NR5A2, NRAS, NRBP1, NREP, NRIP1, NRN1, NRP1, NRP2, NSA2, NSRP1, NTS, NUAK1, NUCKS1, NUCLEOLIN, NUDC, NUDT14, NUDT21, NUDT3, NUDT5, NUMB, NUPR1, NUTF2, OAF, OAZ1, OAZ2, OCIAD2, ODF2L, OGA, OGT, OLFM1, OLFML2A, OPTN, ORAI2, ORMDL2, OST4, OSTC, P2RY6, P3H1, P4HB, PA2G4, PABPC1, PAFAH1B1, PAFAH1B2, PAIP2, PAK2, PALMD, PAPOLA, PAPSS1, PARK7, PARP1, PARVB, PAXX, PCBP1, PCDH1, PCDH12, PCDH17, PCM1, PCNA, PCSK7, PDAP1, PDCD10, PDCD5, PDCL, PDE4B, PDE8A, PDGFA, PDGFB, PDIA3, PDIA4, PDIA6, PDLIM2, PDLIM3, PDLIM5, PDLIM7, PDS5A, PEA15, PEAK1, PECAM1, PELI1, PER1, PERP, PET100, PFDN1, PFDN2, PFDN4, PFN1, PFN2, PGAM1, PGF, PGK1, PGLS, PGM2, PGM2L1, PGM5, PHACTR4, PHB1, PHF14, PHF20, PHF20L1, PHLDB1, PHPT1, PICALM, PIK3C2A, PIK3R3, PIM3, PIN1, PIN4, PINK1, PIP5K1C, PITPNA, PITPNC1, PKHD1L1, PKIG, PKM, PKN1, PLAC9, PLAT, PLAUR, PLCB1, PLCB4, PLEC, PLEKHA1, PLEKHB2, PLEKHG1, PLEKHO1, PLLP, PLOD1, PLOD3, PLPP3, PLS3, PLSCR4, PLVAP, PLXNA2, PLXND1, PMAIP1, PMEPA1, PMF1, PMP22, PNISR, PNKP, PNN, PNP, PNPLA2, PODXL, POLR1D, POLR2F, POLR2G, POLR2I, POLR2J, POLR2J3, POLR2K, POLR2L, POMP, PON2, PPA1, PPIA, PPIB, PPM1F, PPM1G, PPP1CA, PPP1CB, PPP1R14A, PPP1R14B, PPP2CA, PPP2CB, PPP2R2A, PPP2R5C, PPP3CA, PPP4C, PPP4R2, PRCP, PRDM1, PRDX1, PRDX2, PRDX4, PRDX5, PRDX6, PRELID1, PRELP, PREX1, PRKAA1, PRKAR1A, PRKCH, PRKCSH, PRKD2, PRKDC, PRMT1, PROX1, PRP4K, PRPF31, PRPF38B, PRPF40A, PRRC2A, PRRC2C, PRSS23, PSAP, PSENEN, PSMA1, PSMA2, PSMA3, PSMA4, PSMA5, PSMA7, PSMB1, PSMB2, PSMB3, PSMB4, PSMB5, PSMB6, PSMB7, PSMC1, PSMC3, PSMC4, PSMC5, PSMC6, PSMD1, PSMD10, PSMD11, PSMD12, PSMD13, PSMD14, PSMD2, PSMD3, PSMD4, PSMD7, PSMD8, PSME2, PSMG4, PTBP1, PTBP2, PTGDS, PTGIS, PTGS2, PTK7, PTMA, PTOV1, PTP4A1, PTP4A2, PTP4A3, PTPN12, PTPN14, PTPRA, PTPRE, PTPRG, PTPRK, PTRHD1, PTTG1, PTTG1IP, PUM1, PXDN, PYCARD, QKI, QPCT, RAB10, RAB13, RAB14, RAB18, RAB1A, RAB21, RAB2A, RAB31, RAB32, RAB5C, RAB5IF, RAB7A, RABAC1, RAC1, RAD21, RAD23A, RAD23B, RAI14, RALA, RALBP1, RAMP2, RAMP3, RAN, RANBP1, RAP1A, RAP2A, RAPGEF1, RAPGEF2, RAPGEF4, RAPGEF5, RASAL2, RASGRP3, RASIP1, RASSF2, RB1, RBBP4, RBFOX2, RBIS, RBKS, RBM17, RBM25, RBM39, RBM5, RBM6, RBM8A, RBMS1, RBMX, RBP5, RBPJ, RBPMS, RBX1, RC3H2, RCAN2, RCC2, RCN1, RDH11, RDX, REEP3, REEP5, RELL1, RER1, RESF1, REST, REX1BD, REXO2, RFC1, RFLNB, RFTN1, RGCC, RGS1, RGS16, RGS3, RGS5, RHBDF2, RHEB, RHOA, RHOB, RHOC, RHOG, RHOJ, RHOU, RIGI, RIN2, RIOK3, RNASEH2C, RNF145, RNF181, RNF19A, RNF213, RNF7, RNMT, ROBO1, ROBO4, ROCK2, ROMO1, RORA, RPA3, RPGR, RPL10A, RPL13A, RPL15, RPL18A, RPL21, RPL22, RPL22L1, RPL23, RPL23A, RPL24, RPL26, RPL26L1, RPL27, RPL27A, RPL28, RPL3, RPL31, RPL32, RPL34, RPL35, RPL35A, RPL36, RPL36A, RPL36AL, RPL37, RPL37A, RPL38, RPL39, RPL4, RPL41, RPL6, RPL7, RPL9, RPLP1, RPLP2, RPN1, RPN2, RPS11, RPS12, RPS13, RPS14, RPS15, RPS15A, RPS16, RPS17, RPS18, RPS19, RPS19BP1, RPS2, RPS20, RPS21, RPS23, RPS24, RPS25, RPS26, RPS27, RPS27A, RPS27L, RPS28, RPS29, RPS3, RPS4Y1, RPS6, RPS6KA2, RPS7, RPS8, RPS9, RRAGA, RRBP1, RSF1, RSRC2, RSRP1, RSU1, RTF1, RTN4, RTRAF, RUVBL1, RWDD1, S100A10, S100A11, S100A13, S100A16, S100A3, S100A6, S1PR1, SAE1, SAMD4A, SAR1A, SASH1, SAT1, SBDS, SCAF11, SCAND1, SCARF1, SCP2, SDCBP, SDF2L1, SDF4, SDHC, SEC13, SEC14L1, SEC23A, SEC24D, SEC31A, SEC61A1, SEC61B, SEC61G, SEC62, SELENOH, SELENOK, SELENOM, SELENON, SELENOP, SELENOS, SEMA3F, SEMA6A, SEMA6B, SEPTIN7, SEPTIN8, SERBP1, SERF2, SERP1, SERPINB1, SERPINB6, SERPINE1, SERPINE2, SERPING1, SERPINH1, SERTAD1, SESN3, SET, SETD5, SF1, SF3B1, SF3B2, SF3B5, SF3B6, SFPQ, SFXN3, SGK1, SH2B3, SH3BGRL3, SH3GL1, SH3GLB1, SH3KBP1, SH3TC1, SHANK3, SHOC2, SHROOM4, SIL1, SIN3B, SINHCAF, SIPA1, SIRAL2, SKA2, SKIL, SKP1, SLC12A2, SLC16A3, SLC25A25, SLC25A3, SLC25A39, SLC25A5, SLC25A6, SLC26A2, SLC27A3, SLC29A1, SLC30A7, SLC35B1, SLC38A1, SLC38A2, SLC39A7, SLC40A1, SLC4A7, SLCO2A1, SLIRP, SLK, SLTM, SMAP1, SMARCA4, SMARCA5, SMARCD1, SMC1A, SMC3, SMC4, SMCO4, SMIM26, SMIM30, SMURF2, SNAI1, SNAP23, SNCG, SNF8, SNRK, SNRNP27, SNRNP70, SNRPA1, SNRPB, SNRPB2, SNRPC, SNRPD1, SNRPD2, SNRPD3, SNRPE, SNRPF, SNRPG, SNTB2, SNU13, SNW1, SNX3, SOCS3, SOD1, SOD2, SON, SOX18, SOX4, SPAG9, SPARC, SPARCL1, SPATS2, SPATS2L, SPCS1, SPCS2, SPCS3, SPG7, SPP1, SPPL2A, SPRY1, SPRY4, SPSB1, SPTSSA, SQLE, SREK1, SREK1IP1, SRI, SRM, SRP14, SRP19, SRP54, SRP72, SRRM1, SRRM2, SRSF10, SRSF11, SRSF2, SRSF3, SRSF9, SSB, SSBP1, SSNA1, SSR2, SSR3, SSR4, SSRP1, SSU72, ST13, ST8SIA4, STAB1, STARD4, STAU1, STING1, STIP1, STK24, STK25, STMN1, STMP1, STOML2, STRAP, STRN4, STT3B, STXBP6, SUB1, SUGT1, SULF1, SUMO1, SUMO2, SUPT5H, SURF4, SUSD6, SVIL, SVIP, SWAP70, SYAP1, SYCE1L, SYF2, SYMPK, SYNCRIP, SYNGR2, SYNPO, TAF11, TAF1D, TALDO1, TAOK1, TAP1, TAPBP, TARDBP, TARS1, TAX1BP3, TBC1D1, TBC1D2B, TBCA, TBCD, TBL1XR1, TCEA1, TCEAL4, TCEAL8, TCEAL9, TCF25, TCF4, TCIM, TCP1, TDG, TEAD4, TES, TESC, TEX264, TFDP1, TFF3, TFG, TFPI, TGFB1, TGFB1I1, TGFBR3, TGM2, TGOLN2, THBD, THBS1, THOC7, THRAP3, THSD7A, THY1, TIE1, TIMM10, TIMM13, TIMM17A, TIMM8B, TIMMDC1, TIMP1, TINAGL1, TIPE1, TKT, TLE5, TLN1, TLNRD1, TM2D2, TM4SF18, TM9SF2, TM9SF3, TMA7, TMBIM6, TMCC3, TMCO1, TMED10, TMED2, TMED3, TMED9, TMEM120A, TMEM123, TMEM147, TMEM160, TMEM165, TMEM167A, TMEM176A, TMEM176B, TMEM178A, TMEM184B, TMEM204, TMEM208, TMEM233, TMEM248, TMEM255B, TMEM256, TMEM258, TMEM259, TMEM263, TMEM35B, TMEM50A, TMOD1, TMOD2, TMOD3, TMSB10, TMSB4X, TMTC1, TNFAIP1, TNFAIP2, TNFAIP3, TNFRSF10B, TNFRSF10D, TNFRSF4, TNFSF10, TNIP1, TNIP2, TNK2, TNPO1, TNRC6B, TNS3, TOMM5, TOMM7, TOP1, TOR1AIP2, TP53I11, TP53I3, TPGS1, TPI1, TPM1, TPM2, TPM3, TPM4, TPR, TPRKB, TPT1, TRA2A, TRA2B, TRAM1, TRAPPC1, TRIAP1, TRIM28, TRIM47, TRIM56, TRIOBP, TRIP12, TRIR, TRMT112, TSC22D1, TSC22D3, TSHZ2, TSPAN13, TSPAN14, TSPAN15, TSPAN18, TSPAN2, TSPAN7, TSPO, TTC3, TTYH3, TUBA1A, TUBA1B, TUBA1C, TUBB2A, TUBB6, TUFM, TUG1, TWF2, TWSG1, TXN, TXNDC17, TXNIP, TXNL1, TXNL4A, TYMP, TYMS, UACA, UBA1, UBA52, UBALD2, UBAP2, UBB, UBC, UBE2A, UBE2E2, UBE2F, UBE2H, UBE2I, UBE2J1, UBE2K, UBE2L3, UBE2M, UBE2N, UBE2R2, UBE2Z, UBL5, UBN1, UBQLN1, UBTD1, UBXN4, UCK2, UFD1, UFM1, UNC5B, UPF2, UPF3A, UPP1, UQCC2, UQCC5, UQCR10, UQCR11, UQCRB, UQCRC1, UQCRFS1, UQCRH, UQCRQ, USP22, USP34, UTP11, UTRN, UXT, VAMP5, VAPA, VASH1, VASP, VCAM1, VCL, VCP, VDAC1, VGLL4, VKORC1, VMP1, VOPP1, VPS29, VPS35, VPS4B, VWA1, VWF, WAC, WARS1, WASF2, WASL, WBP4, WDFY1, WDR1, WDR26, WDR45B, WDR82, WDR83OS, WIPI1, WTAP, WWTR1, XRCC5, XRCC6, YAF2, YBX1, YES1, YIF1A, YIPF3, YIPF4, YPEL2, YPEL5, YTHDC1, YTHDF2, YWHAB, YWHAE, YWHAG, YWHAH, YWHAQ, YWHAZ, YY1, ZBTB16, ZC3H11A, ZC3H15, ZCCHC10, ZCCHC17, ZCRB1, ZDHHC20, ZEB1, ZFAND5, ZFHX3, ZFP36, ZFP36L2, ZFYVE21, ZNF207, ZNF22, ZNF267, ZNF281, ZNF428, ZNF593, ZNHIT1, ZRANB2, ZSWIM7, ZYX
Column: 13059_2022_2828_MOESM4_ESM.xlsx-Sheet1-Unnamed_6
Caption: gene expression analysis between activated endothelial cells and the remaining endothelial cells (Additional file **4**)  Additional file 4: Table S3. Differential expression of normal and tumor endothelial cells

Paper: PMC9773611 (part 2 of 3)
